Gene lists read by software from the paper's tables and supplementary files (Rummagene). Names were converted to human gene symbols, whatever the organism studied; row order is not kept.

Genes (49): ALKBH7, ANTKMT, ARL6IP4, ATP5F1D, BAD, BLOC1S1, C19orf25, CHCHD5, CHMP2A, COX14, ECI1, FAM174C, FDX2, FIS1, GPR108, GPX1, HCFC1R1, HINT2, MCRIP2, MED16, MICOS13, MPND, MRPL54, MRPL55, MYG1, NDUFA11, NDUFA13, NDUFA2, NDUFA3, NDUFAF3, NDUFB10, NDUFB2, NDUFS7, NME3, OCEL1, PHPT1, PIGQ, POLR2E, RNF181, SDSL, SIL1, STUB1, SURF1, TEX264, TMEM205, TMEM219, TRAPPC5, UBXN6, UQCR11
Column: Table5.docx-0-Gene_Symbol

Genes (44): ABHD14A, ACBD4, B9D1, CCDC106, CUTA, DDRGK1, DGCR6L, DPM3, EDF1, EIF4EBP3, ELOB, FKBP2, GABARAP, GFER, GNPTG, HAGH, HMGCL, HYI, IFT43, KLHDC9, MIEF2, MRPL43, MRPL53, NAA38, NDUFA7, NDUFB7, NDUFC1, NUDT16L1, PFDN5, POLR2L, RNASEK, S100A13, SCRN2, SMPD1, TCTN1, THAP3, TLE5, TMEM115, TRPT1, WBP1, WDR13, WDR83OS, ZNF688, ZNHIT1
Column: Table5.docx-0-Gene_Symbol_1

Paper: PMC12545133
